Paper: PMC7497431
Gene lists read by software from the paper's tables and supplementary files (Rummagene). Names were converted to human gene symbols, whatever the organism studied; row order is not kept.

Column: 11307_2020_Article_1503.nxml--Mo
Genes (6): KRT7 KRT10 KRT16 KRT19 KRT4 KRT1

Column: 11307_2020_Article_1503.nxml--Wed
Genes (6): KRT20 KRT23 KRT14 KRT5 KRT17 NR3C2
